Paper: PMC7878795
Source: Rummagene, which extracts columns of genes from supplementary tables. Genes are given as human symbols even where the study used another organism, and not in the table's order.

Column: 41467_2021_21015_MOESM5_ESM.xlsx-Ark1-Gene
Caption: bar that centered on HLA, for which the results are summarized in Supplementary Data **1**  Supplementary Data 1
Genes (13): RSBN1, AIRE, UBASH3A, PTPN22, SPACA6, TRPM2, CTLA4, PHTF1, BACH2, ATXN2, ICOS, SH2B3, LPP

Column: 41467_2021_Article_21015.nxml--Unnamed_0; 41467_2021_Article_21015.nxml--Locus
Caption: information, the strong association with the lead SNP in AIRE was a striking finding (rs74**2**)  Risk allele frequencies (RAF) in isolated autoimmune Addison’s disease and autoimmune polyendocrine syndrome type 2 (APS-2)PTPN22CTLA4LPPHLA-DQB1BACH2SH2B3SIGLEC5UBASH3AAIRE
Genes (9): CTLA4, AIRE, UBASH3A, PTPN22, LPP, SIGLEC5, BACH2, HLA-DQB1, SH2B3
